Paper: PMC10757602
Gene lists read by software from the paper's tables and supplementary files (Rummagene). Names were converted to human gene symbols, whatever the organism studied; row order is not kept.

Column: fncel-17-1289966.nxml--Gene
Caption: after 6 days of differentiation. Altogether, 14,275 genes were identified with 594 down- and 6**3**  Ten most downregulated protein coding genes in NTRK2–/– ReNcell VMMAGEH1MGMTEBF2CMBLLHX5NEUROD4NRN1NLRP2NHLH2MGST2
Genes (10): CMBL EBF2 LHX5 MAGEH1 MGMT MGST2 NEUROD4 NHLH2 NLRP2 NRN1
